Paper: PMC5021604
Source: Rummagene, which extracts columns of genes from supplementary tables. Genes are given as human symbols even where the study used another organism, and not in the table's order.

Column: v1.xml-TABLE_1-gene
Genes (5): CSMD3, ARID5B, LIMCH1, ZFHX3, CTCF
